Paper: PMC9990869
Source: Rummagene, which extracts columns of genes from supplementary tables. Genes are given as human symbols even where the study used another organism, and not in the table's order.

Column: DataSheet_1.docx-0-Gene
Caption: and a preference in chromosomes 17 and 19 was observed ( Figure 1C , **Figure S1C**)  Click here for additional data file
Genes (13): ANKDD1A CDK13 DISC1 FAM193A FLNB GP6 KLHL24 NOP14 RAD51B RPP30 SLC38A6 SON ZNF138

Column: DataSheet_1.docx-1-Gene
Caption: and a preference in chromosomes 17 and 19 was observed ( Figure 1C , **Figure S1C**)  Click here for additional data file
Genes (41): ABAT ABHD17C ANO1 AP1S3 B3GNT3 BMAL2 CDCP1 CERS4 COX6B2 EPHX2 FA2H FERMT1 GPRC5A HK2 IGF2BP3 IGFL2 ITGA2 ITGA3 ITGB6 LAMC2 LEMD1 LIPH MAL2 MBOAT2 MMP28 MST1R MUC4 PADI1 PLEK2 PLS1 PTPRR RAB27B SDCBP2 SLC2A1 SLC6A14 TMC7 TMPRSS4 TNS4 TSPAN1 VSIG1 WNK2

Column: DataSheet_1.docx-2-Gene
Caption: and a preference in chromosomes 17 and 19 was observed ( Figure 1C , **Figure S1C**)  Click here for additional data file
Genes (429): ABCA5 ABCC1 ABHD18 ABI1 ABLIM1 ACACA ACAD9 ACSL3 ACSS2 ADAM9 ADD1 ADNP AFF4 AGAP1 AK2 AKR1A1 ALDH2 AMBRA1 ANAPC16 ANKHD1 ANKRD12 ANXA4 AP1G1 AP1S3 APBB2 APP ARHGAP12 ARHGEF3 ARHGEF7 ARID1B ARMC10 ARNT ASAP1 ATP8B1 ATR ATRX B4GALT1 BCLAF3 BID BRAF BTBD10 BTBD7 CANX CAPRIN2 CAST CCDC146 CCDC66 CCNT1 CD44 CD46 CD99L2 CDC42BPA CDK10 CDK14 CDK8 CDKAL1 CERS4 CERS5 CFAP36 CFLAR CHD6 CKLF CLSTN1 CNN2 CNOT8 COL6A3 COLEC12 COP1 CPM CTDSPL CTNND1 CTSC CUL5 CXorf38 CYTH1 DAG1 DAP3 DCAF6 DDB2 DDI2 DDX6 DGLUCY DHRS3 DNAJB4 DNAJC1 DNAJC7 DNM2 DUSP16 ECHDC1 ECI2 EEF1D EHBP1 EHMT1 EIF3E EIF4B EIF4G3 ELF1 ELF4 ENOSF1 EPB41 EPB41L1 EPB41L2 ERBIN ERCC1 ERO1A ESAM ETF1 ETHE1 FAABTP FAAH2 FAM111A FAM13A FARP2 FBH1 FBXO33 FBXO42 FCGR2A FCHSD2 FDPS FGFR1 FMN1 FNTA FOSL2 FRYL FXR1 G3BP2 GABARAPL1 GALNT11 GALNT2 GCNT2 GGA2 GGT5 GIGYF2 GNB1 GNL2 GNPAT GOLGA4 GOLPH3L GSAP GSN GTPBP1 HAUS4 HDLBP HEMK1 HERC4 HIPK3 HM13 HMOX2 HNRNPC HNRNPF ICA1 IFT122 INIP INO80D IQCK ISG20 KANSL1 KANSL3 KDM3A KDM4C KIAA1217 KLHL24 KMT5B KPNA1 KXD1 LAMC2 LDLRAD4 LETMD1 LGMN LIMA1 LIMCH1 LPP LRP11 LRP5 LSM14A LSM14B LSR LUC7L LYPLA1 LYRM7 LYST MACF1 MAGT1 MAP4 MAPKAP1 MARK3 MAST4 MBD2 MCC MDH2 MDM2 MED13 MED15 MEF2A MEMO1 MIA2 MINDY1 MKNK1 MLKL MORF4L2 MRPL52 MRPS28 MRPS6 MSI2 MTMR3 MTUS1 MYH11 MYL9 MYO5C MYO9A MYOF NADK NASP NBAS NBEAL1 NCOA2 NCOR1 NDE1 NEMF NFATC2 NME7 NPAS2 NPAT NPC1 NPIPB3 NPRL3 NRP1 NSRP1 NTMT1 NTN4 NTPCR NUCKS1 NUMB NUP62 OCIAD2 ODF2 OGDH OSGEPL1 OXSR1 P4HA1 PACRGL PAFAH1B2 PANK2 PARD3 PARP8 PBX3 PCCA PCED1B PDCD6 PDGFRA PEAK1 PFDN5 PHYHD1 PICALM PIP5K1A PISD PLAC8 PLAUR PLEKHA2 PLSCR1 POC1B POLR2D PPIL3 PPM1A PPP1R21 PPP6R2 PRELID2 PRKAA1 PRKAG2 PRKAR2A PSMB3 PSME3IP1 PSPH PSTPIP2 PTBP3 PTK2 PTPRE PTPRK PUM1 PUS1 PWWP2A RAB1A RAB27B RAB3IP RAB5A RABGAP1L RABGEF1 RAC1 RALY RAPGEF1 RAPGEF5 RARS2 RBFA RBFOX2 RBM12 RBM23 RBM41 RBPJ RBPMS RC3H2 RERG RFFL RHNO1 RHOA RHOT1 RNF13 RNF14 RNF149 RNF213 RNF214 RNPEP RPS9 RSRC1 RTN4 RUFY1 RUNX1 SAP30BP SCAF11 SCAF8 SCAMP1 SCCPDH SENP5 SEPTIN9 SF3B3 SH3BP5 SH3D19 SINHCAF SIPA1L1 SIRT1 SLAIN2 SLC12A6 SLC1A1 SLC25A16 SLC2A11 SLC33A1 SLC35D2 SLC38A10 SLC39A11 SLC39A14 SLC4A7 SLMAP SMC5 SMCHD1 SMG5 SMG7 SNRNP70 SNX14 SORBS1 SP100 SPAG9 SPATA13 SPATS2 SPATS2L SPEN SPIDR SPOP SRD5A3 SREBF1 SRSF4 SSH2 ST3GAL1 ST7L STARD10 STAT1 STAU1 STK17B STK3 STK38L STRN3 STYXL1 SUPT6H SVIL SYMPK SYNJ2BP TACC1 TAF1D TANC1 TASOR2 TAX1BP1 TCF7L2 TEAD3 TFB2M TFDP2 TLE1 TM2D1 TMEM51 TMOD3 TNIP1 TOM1L2 TPRKB TPST2 TRIM14 TRMT2B TRPS1 TSC22D2 TSPAN14 TXNDC11 UBE2H UBE2W UBTF UEVLD UGGT2 URGCP VCAN VEZT VPS36 VPS54 VTI1B WASHC4 WDFY3 WNK1 XPO1 XRRA1 YEATS2 YLPM1 YWHAE ZBTB38 ZCCHC8 ZDHHC20 ZMYM5 ZNF107 ZNF429 ZNF43 ZNF518A ZNF655 ZNF75D ZNF765 ZNF83 ZZZ3

Column: DataSheet_1.docx-3-gene
Caption: and a preference in chromosomes 17 and 19 was observed ( Figure 1C , **Figure S1C**)  Click here for additional data file
Genes (48): ADIPOR2 ARRB1 BMPR2 BRAF CANX COLEC12 CREB1 EDNRA EGF ERAP2 ESRRG FCGRT FGFR1 GSK3B HNF4G IGF1R IL21R INSR IREB2 JAK1 KRAS LRSAM1 LYN MAPK1 MUC4 NFYC NOX4 NR2C1 NR3C1 NRG3 NRG4 NRP1 PAK1 PDGFD PIK3CB PIK3CD PPARA PPARG PSMD4 PSMD8 RAF1 RORA SEMA4A SRC TAPBP TBK1 TSHR VAV1
